Paper: PMC4683056
Gene lists read by software from the paper's tables and supplementary files (Rummagene). Names were converted to human gene symbols, whatever the organism studied; row order is not kept.

Column: pone.0145023.s002.xls-Sheet1-Gene
Caption: number of putative MLL5-interacting proteins, including two deubiquitinases, USP7 and USP10 protein, were detected (**S1 Table**)  List of MLL5 associated proteins identified by mass spectrum.(XLS)  Click here for additional data file
Genes (29): USP10, DDX24, SIN3A, DDX18, CDK2, TRAF6, USP7, MCM3, TOP2A, SMYD3, HDAC1, YY1, RBBP4, TRIM25, WDR6, OGT, RBBP6, VPS4A, DDX50, SART1, CDC7, ZNF768, CDK11B, DHX30, ILF2, HCFC1, KPNA3, WDR12, GRWD1
